Source: Rummagene, which extracts columns of genes from supplementary tables. Genes are given as human symbols even where the study used another organism, and not in the table's order.

Genes (19): AGT CDKN1A CFD DIO2 EGR2 INSR KLF2 LEP LPL MAPK14 NRF1 PPARA RB1 RXRA SFRP1 SHH VDR WNT10B WNT3A
Column: fmolb-09-1012359.nxml--Genes
Caption: the correct class, 19 of which were consistent with Homo sapiens, as shown in **Table 3**  List of the nineteen mol-miRs target genes in common between Homo sapiens and Mus musculus, with relative mol-miRs and binding energy shown as scoreAGTCDKN1ACFDDIO2EGR2INSRKLF2LEPLPLMAPK14NRF1PPARARB1RXRASFRP1SHHVDRWNT3AWNT10B

Paper: PMC9715436
